Paper: PMC6313824
Gene lists read by software from the paper's tables and supplementary files (Rummagene). Names were converted to human gene symbols, whatever the organism studied; row order is not kept.

Column: mmc1.docx-0-Gene_Name
Caption: Supplementary material
Genes (6): IL1B, VDR, NLRP3, GAPDH, CASP1, IL18
